Paper: PMC8578527
Gene lists read by software from the paper's tables and supplementary files (Rummagene). Names were converted to human gene symbols, whatever the organism studied; row order is not kept.

Column: fncel-15-759532.nxml--Unnamed_0
Caption: cerevisiae, another single-celled organism commonly utilized for genetic screening and elucidation of gene function (**Table 2**)  Comparison of neurodegenerative disease genes present in Dictyostelium versus S. cerevisiaeSACSCLN1TPP (CLN2)CLN3CLN4CLN5CLN7CLN10CLCN7PEX1PEX3PEX6PEX12PHYHVPS13aSMPD1NPC1TSEN2TSEN34TSEN54RARS2PDHA1PDHBDLATHEXBHEXAERCC6
Genes (32): A4GALT ABCA7 ANXA11 ATP13A2 ATXN10 ATXN2 BIN1 CD2AP CELF1 CHCHD10 CLU EEF2 EIF4G1 ELOVL4 GIGYF2 INPP5D ITPR1 KIF5A NOP56 PGK1 PLD3 PPP2R2B PSEN1 PSEN2 SCYL1 SOD1 SPTBN2 TBP TUBA4A UBQLN2 VPS13D VPS35

Column: fncel-15-759532.nxml--Unnamed_3
Genes (24): ABCA1 CLN3 CLN5 CTSD DLAT DNAJC5 ERCC6 FXN HEXA HEXB HTT MFSD8 NPC1 PDHA1 PDHB PEX7 PHYH PPT1 RARS2 SACS TPP1 TSEN2 TSEN34 TSEN54

Column: fncel-15-759532.nxml--Unnamed_1
Genes (32): ABCA7 AFG3L2 ANXA11 ATP13A2 ATXN10 ATXN2 BIN1 CD2AP CELF1 CHCHD10 EEF2 EIF4G1 ELOVL4 GIGYF2 HTT INPP5D ITPR1 KIF5A NOP56 PARK7 PLD3 PPP2R2B PSEN1 PSEN2 SCYL1 SOD1 SPTBN2 TBP TUBA4A UCHL1 VPS13D VPS35

Column: fncel-15-759532.nxml--Unnamed_4
Genes (25): CLCN7 CLN3 CLN5 CTSD DLAT DNAJC5 ERCC6 HEXA HEXB MFSD8 NPC1 PDHA1 PDHB PEX1 PEX12 PEX3 PEX6 PHYH PPT1 RARS2 SACS SMPD1 TSEN2 TSEN34 TSEN54
